Gene lists read by software from the paper's tables and supplementary files (Rummagene). Names were converted to human gene symbols, whatever the organism studied; row order is not kept.

Genes (14): TAF1 TAF10 TAF11 TAF12 TAF13 TAF2 TAF3 TAF4 TAF5 TAF6 TAF7 TAF8 TAF9 TBP
Column: 41467_2026_77758_MOESM1_ESM.pdf-7-Target

Paper: PMC13736863
